Gene lists read by software from the paper's tables and supplementary files (Rummagene). Names were converted to human gene symbols, whatever the organism studied; row order is not kept.

Genes (13): DSG1 JUP SFN FLG ANXA2 KRT1 KRT5 SPRR1B TUBA1A ASPRV1 FABP5 S100A7 DSP
Column: biomedicines-13-01283.nxml-Table_2-Increased_in_OA_Gene_Symbol

Genes (27): SERPINA3 FN1 F2 C1S LRP10 FGB TNC FCGBP MBL2 FGG SERPINC1 PROS1 SAA2 PZP SERPINA1 PCSK9 VTN CLU C4BPA A2M SAA2-SAA4 LRP1 APOB C1R APOA1 HRG SAA1
Column: biomedicines-13-01283.nxml-Table_2-Increased_in_RA_Gene_Symbol

Paper: PMC12190086
